Paper: PMC12572540
Gene lists read by software from the paper's tables and supplementary files (Rummagene). Names were converted to human gene symbols, whatever the organism studied; row order is not kept.

Column: 12672_2025_3782_MOESM6_ESM.xlsx-Sheet1-ID
Genes (1436): EEF1D MYADM SELL MRPS17 DIABLO CYCS PPIH SUSD3 KIAA0319L CYBRD1 RCBTB2 RASSF1 RPL4 TTC5 WIPF1 NOTCH2 ATP5PF NFX1 PDGFC SLC44A1 CDR2 OSBPL10 ABHD14A RANGAP1 PAPOLA CD63 ARG1 CREB1 IARS1 RBM4B TPST1 BCAS4 GAPVD1 AK1 LCP1 DHRS3 PTGDR MS4A6A CYB5R4 P2RX1 SNX3 KIAA1191 TGDS ZNF134 ARPC5 ZFP90 CFLAR RNF13 TTC17 FYN TEX10 MRPL55 MNDA TTC9C MRPL24 MFGE8 SMARCA2 RPUSD2 ATG7 LGALS2 TDRD7 STAU1 LRRC14 RYK IRS2 TFPT PGM2 APH1B PEX11B GMFG MACROH2A2 ZNF419 UBIAD1 FBXL5 ELOVL5 ZDHHC8 NTNG2 SIGLEC5 ZMAT3 FRAT2 MAN1C1 HMG20A CTNNA1 TTC19 TRPV2 OSCAR LIME1 GAA SLC7A7 CEBPA CCT3 ANKRD33 BCL11B RGS2 ZNF30 NDEL1 ZNF395 ARHGAP9 TNFSF13B DDIT3 IMP3 OPLAH HSDL2 BKGD SIPA1L2 DMAP1 TMEM121B ZFP3 LCMT2 MX2 YPEL5 MAT2A MRPL20 NUP85 DYRK2 ALKBH7 PELI2 NUP42 VIM HIP1 LAT2 FSCN1 BASP1 PROS1 FBLN5 ID3 TRAP1 H2AC6 MAPK1 LILRA3 ALKBH8 MRPS16 RPS3 STK40 NUP214 STAT1 BRSK1 ZNF256 POP5 NFE2L2 KCNJ2 SDF2L1 PIK3CG PTEN CSTF3 MTHFS ZNF211 GTPBP6 ATP6V1D PLPP5 SERGEF DENND3 SELENOK SULF2 HADHB RFC4 SLC22A4 RNF149 EXOSC7 HSDL1 LRATD2 ABTB1 ACTR2 VAV3 PIP4P2 DDX24 SLC41A3 IL10RA USP32 H2AC18 CHUK HIC2 ATP6V0A1 PANX2 PRKCH SIPA1 FBXW4 COQ5 PKN2 SNRPA FCHO2 ARHGEF19 CHSY1 VASP PHF21A DBNDD1 DCTN5 HLA-E BCL7C PDE7A HEBP2 WDR26 RMI1 GIMAP6 GEMIN4 FRAT1 CCPG1 GDI1 ZBTB5 ENTR1 SERPINB1 MBTPS1 APAF1 RBP7 APOBEC3F ACTR5 BUD23 SLC19A1 APOBEC3A ERO1A POGK SHOC2 NDUFB8 TMC6 GSK3B RAB10 LEF1 RAB11FIP3 MICAL2 LCMT1 ZNF26 CD7 ELL ZNF239 H2BC12 CREG1 DNAJA3 ST8SIA4 ADM SRPK1 ZFP36L1 LAPTM5 RAB8B IQGAP1 TSG101 PLEKHA1 RAB32 LMNB1 CIB1 HOXB2 STX11 B4GALT5 CFAP410 CAVIN2 MRPL41 ACAD11 PAXX MRPL21 MRPS21 ZYG11B RASSF7 MAL THBS1 PEX1 CCR1 KLHL2 LYAR SOD1 ACACB GYG1 CSTA MPZL1 ZBTB40 LXN YTHDF2 ACSL1 ATF6 DOCK5 PFDN5 B4GALT1 SEC22C MRPL35 STX2 ALCAM ZCCHC3 PGK1 YWHAG SBK1 RYBP RNASEH1 RPS15 ADGRG5 USP9X GATD3 TMEM91 LTO1 EXOSC2 SIDT1 ZNF248 RBM22 ICAM2 PHB2 STK3 HK3 TSPAN3 RAF1 PBX4 HEBP1 LIPT1 SPPL2A RNASEL CREBBP IFIH1 CAB39 TLE5 ACP3 TMED7 ACTR1B HACD3 NUMB SDCBP H4C5 EXOSC5 SQOR RPS5 FKBP11 MTO1 TJAP1 GCC1 D2HGDH ZNF540 RAD23B HTATIP2 EIF1B CEP68 RUSC1 CDK6 RALBP1 PSME4 YWHAB FCER2 ATP6V1A MYO9B LAP3 MTA1 TCN1 USP48 DRG2 PCNX1 HCLS1 LIN7A TSPAN9 CLEC4A CEBPB SOAT1 MIS12 CCNQ BCAT1 CD96 TLR4 ZBTB25 NSMCE1 ANAPC1 TMEM88 CD46 OS9 PRPS1 USP10 STAT5B MRPL34 EEF1G PACSIN2 STK25 LETMD1 FCGR3B HCK SAMD9 ADAR PAN3 PXN CHCHD7 SIRPB2 RFX1 FEM1C PPP3CC VPS41 DHRS7B ATP5F1D PPP2R5A DUSP3 LTB4R ITM2C GTF2H5 ORM1 TLR5 ATP8B4 BLK SIGIRR ADCK2 TMCC3 RPLP0 TAOK1 WARS1 PAQR8 ALG3 DENND10 PDPK1 RRAGD ERGIC3 EMILIN2 AXIN2 EPN1 MFNG STAT5A RBMS1 LRRFIP2 CD79A CYRIA DYNLT1 DUSP19 AKR1B1 CA4 NCOA4 LYN PLOD1 G6PD SORT1 USP4 CEACAM4 ARHGAP21 EXOC1 FAM174C BANF1 DGAT2 MRPS9 TFDP1 CDK2 ABLIM1 TGFA DUSP8 MRTFA CD320 NXT1 FASLG SNRPD3 ST6GALNAC6 TMEM116 EIPR1 ZNF548 VSIR PPP1R3D KRT10 MEGF9 LPIN2 DNAJC9 DPM3 GLUD2 TMEM42 RNF5 SIT1 PHPT1 IFNGR1 ALDH1A1 SNRPA1 ZDHHC16 NPEPPS CRIP2 CMTM2 MAML3 IFNGR2 CD3G ARHGAP26 UTP4 TIMP2 SMAD3 NDUFB2 CCDC12 POLR1C PREX1 TFIP11 APTX ANTXR2 RPL8 GNAI3 ROPN1L LITAF BMP2K P2RY13 XPR1 ICOS SLC11A1 MDC1 PJA2 SHMT2 TIMM44 TRIM33 LRRFIP1 PLXDC2 NFIL3 CTSS TBC1D4 RASSF2 EPB41L3 ZNF593 RNPS1 RAI1 UROS IMPDH2 IL23A BNIP2 FBXL16 DEGS1 CYB5A CTSZ PLSCR3 ITGAM CYP1B1 SRPRB TSEN54 CAP1 SPIRE1 VNN2 MAPK3 IMP4 HEATR1 FBXO31 LRRK2 DPP8 EIF4B ZNF621 TNFAIP2 PLCH2 PGLYRP1 DNMT1 TLR6 ATG16L1 OSBPL2 TNFRSF25 IGSF6 CHIC2 GNL3 HMGCR ARID3A CXCR3 FEZ2 HEMK2 POLR1D WDR59 SSBP4 WDR54 THNSL1 LRG1 REPS2 SIRPG PRKCQ TUFT1 LSM7 DNASE1L3 TRPC4AP YIPF1 ZYX VCPIP1 TM6SF1 PDCL3 UBQLN4 CCDC66 PHB1 NCOA3 BYSL GPD1L MRPL49 PECAM1 PPM1D ARPC5L FXYD5 TRAF3IP3 TLR2 ZNF33A FCN1 RPL13A TRRAP AQP9 OCIAD2 DCTD NKTR AGMAT POLR1E ADGRG3 PARP15 HERC2 ARHGEF11 FKBP5 DDX3X STX6 FLAD1 PICALM IFRD1 CLEC4D NOP53 SMARCD2 ZNF333 ANKS1A FPR1 NCF4 CD1D ALOX5AP SRGN BNIP3 PURA CLIC4 RPL32 TXK ATP6AP2 BEX2 KLRB1 RPUSD3 GPR18 TSEN2 PADI4 MIDN RPL3 SMYD2 ANKRD39 PPIE DYSF BACH2 IL13RA1 PDXP F5 NELL2 B4GALT7 RAB11FIP1 CLCF1 PLCG2 PHF2 SP110 BRWD3 PDK4 LILRB3 MMP9 PRKAB2 DHTKD1 SENP2 GADD45A TRIM25 RTN3 HIF1A TMF1 TBL1X MRPS26 E2F5 UBASH3A TAGLN2 TLR7 ZNF329 NDUFS5 GRAP SSR2 TFB1M AP3M2 ADA NT5C CAST DUSP1 C6orf136 JAZF1 RFX2 PPP3R1 ALKBH3 ZRANB1 HDAC4 SLC22A15 COP1 MTPN NGDN CORO1C TICAM2 NUDT16L1 TMEM71 NFKBIZ GLB1 HAPLN3 PFKP PLPPR2 PAK1 EXOSC1 GPR68 C1orf35 FN3KRP SKAP1 NOSIP ILF3 PUS1 BTLA FAAP100 ACOT9 IQGAP2 ATG16L2 RGL2 RB1CC1 C8orf33 IFI16 PIGC PDK3 TMEM50B CIAO2B LARS1 PDCD5 CD79B COMMD7 ARL2BP MAFB MYO1F TOP3B SLC38A1 CZIB POLRMT C12orf57 GLRX FLT3LG SPTLC2 LDLRAP1 RNF20 MCOLN2 ARL2 HSD17B8 NDUFA11 BIRC6 TMEM14A CRISPLD2 AARSD1 RALGPS1 PTGES2 FAM24B BAZ1A TALDO1 DFFB CANX ITPR2 YY1 METAP1 AHSA1 SNU13 PTPN11 BIN1 ZNF275 ZNF689 APBA3 VAMP3 WAS FCGR2A ZBTB20 TUBG2 AIP ATF7IP2 RPS2 IQSEC1 PCSK7 TMEM134 DAPK1 SLC9A8 MAP1LC3B PLEKHF1 RCN3 WDR6 KLF4 LILRA2 JARID2 ITK NDUFB7 ACTN1 CANT1 FGR JMJD1C INPP5D NPM3 UFC1 DEXI NCALD ACSS1 C7orf25 RAB24 ZNF671 LYSMD4 VPREB3 ASXL1 SLC40A1 EPHX2 PRMT1 PSAP HBP1 EPOR HCST MFSD1 SNX10 ALPK1 PYHIN1 POLR2L SNX13 FBXL15 FOS OGFRL1 EMG1 STX12 TSC22D3 TXNIP DPEP2 NDST1 H2AJ PTTG1IP CALCOCO2 LTB MGAM DBP LBH LY96 MLLT6 RPL10A SEC24D HIPK2 ERP29 NAP1L4 PHF20L1 EVI2A STAT3 HMGB2 ANXA3 CHD1 CAPZA2 RAB21 MPV17 RTN4 CCT2 USP3 TNFAIP8 JAML S100A11 SNRK MCEMP1 TGM3 CHD1L PHTF1 VPS4B EEIG1 RHOA CD19 MTMR4 FLNB GMIP TCEA3 TOM1 SLC31A2 ARIH2 CSNK2A2 POLR2H GABARAPL1 SOD2 KIAA0232 SLAMF6 CEACAM1 NSF MT1X SAE1 HLA-DQB1 NIN LY9 F13A1 LHFPL2 CD40LG IL32 POLE3 MTMR6 SERINC3 IDS TRAPPC6A TEX264 MAP2K4 TM9SF2 MAF RIN2 TOMM40 PIN1 TYSND1 FBN2 CEBPD HDHD3 CPNE3 SLAMF1 ING2 PRAM1 RNF141 XYLT2 PPP1R10 RAB1A HSPA8 SEMA4A SIRPB1 EPHA1 HACL2 SESTD1 MAX ETS2 CCR7 NUP210 TRIB2 USP33 GPX7 TIGD5 ZMYND15 ZNF500 DIAPH2 BIRC2 ABHD5 ELAVL1 PSG9 CD53 OSBPL8 CYBB H4C8 MAN2A2 RSBN1L TOP1 MRPS27 MDFIC CISH PDRG1 ZNF438 CR1 AQP12A CPD GCA MRM3 NQO2 CFAP20 GZMK MRPS2 EMP3 CUTA ALG9 HINT2 TNFRSF4 NMT2 NCBP2 PPP1R13B SSH2 ITGB7 MIB2 PIAS1 COQ3 XPNPEP3 CDK2AP2 CDC25B EIF4EBP2 CXCL16 GAMT DCP2 PIGV SLC2A14 STIP1 MRPL23 NPTN RAB33A DPYD TRIP12 PLEKHG3 SESN3 NIF3L1 FOLR3 P2RY11 LDHA GPR160 DDX56 UBN1 RPL12 ATP8B2 PTGER2 RXYLT1 SLC49A4 MIF FAM120A TXN F2RL1 PPRC1 SSR1 LRP10 AHCYL1 KPNA4 FAAP20 GZMM TARBP1 ALDH2 CLYBL SP100 IL11RA CRELD2 CLIC1 MRPL46 SOX4 TARBP2 IL2RB PPP1R16B ARIH1 APBB1IP PAFAH1B3 MTAP TIPE1 S100A12 PALLD PRR13 EPS15 RHOT1 TLK1 ITGAX SLC2A3 MYBPC3 TMEM154 DENND11 PNOC SNX25 ENTPD1 ADD1 TGIF2 GOLGA8A SLMAP CASP1 NCR3 KRTCAP2 VPS26A CD247 POLR2I EVL APRT MRPL11 VCL XPO6 COPS7B FNTA UNC119 NME3 ZMYND19 CLPP BCL6 SARM1 SELENOM SERPINA1 DNAJA2 PTGS2 SLC44A2 MCCC1 KLHL8 DCTN4 OSGEP CCDC191 MRPS24 PCMT1 SBF2 DOLPP1 MINDY1 SLA QDPR ULK1 RXRA PFKFB4 CARD8 GNG5 WDFY1 PTRH1 LRFN3 CDK4 NPL TEX261 HSD17B12 IRAK3 ERGIC1 NSFL1C APP DIAPH1 PGD AZIN1 KLHL3 PMVK PDCD2 MYO5A RAB3IP ZMPSTE24 KRT23 SPI1 BACC1 DYRK4 RNF135 LTA PILRA USP38 RNMT PYGL ZNF148 FHIT CDA SLF1 WDR19 PARP9 CTBS SNAP23 CACNA1B FANCE SRM DIPK2A SNRPF FCGR1A CARF BNIP3L POLR2A EBNA1BP2 SUMF2 CKAP4 TIPARP MCL1 PPWD1 HIGD2A LSM4 KCTD9 NUDCD3 MRPS31 RFWD3 ZNF439 RPS6KA5 UPF3A FBL KLF6 PCM1 MEI1 TIMM22 RNF24 KPNB1 SPAG9 SEMA3E PLCL2 FBXO21 RALB COMMD4 NPHP3 RGS18 CBL NKG7 ANXA1 TLE4 MYD88 LMO4 PTPN12 SOX8 NRDC VPS72 LIG1 HSF2 CARD11 COX10 SKAP2 DDX50 UBR2 UCKL1 IVNS1ABP TFG CTSD SOCS2 GBE1 FCMR ATP6V1F NAALADL1 PLAAT4 SCYL2 IER2 RNF126 PRPF19 NCF2 GHITM CD81 SLC37A4 OSBPL3 TBXAS1 PLXNC1 DIP2B RLF COQ10A SEMA4D MXD1 MAP4K1 SYK DCXR FGL2 ILF2 PDE4D PEX5 RPL22 INPP5A PHIP RO60 ZNF589 IFIT2 CD58 H2BC21 MBD6 CD72 EBP TNFSF10 GBP2 KCNJ15 HK2 TNFRSF1B HLA-DOB AIRIM ZNF394 COPS6 PPP4R1 STAG1 SLC25A4 NAXE PPP2R3C PPT1 LONRF1 SEPHS2 SLC35A5 TRIM21 PEX16 TUT4 CD3E RBM23 IL10RB TUT7 ITPR3 PRKX ABHD14B PAK2 MAN1A1 NT5C2 BCAT2 CLIP1 TRIB1 NIPBL AFTPH XBP1 ZNF20 NSMAF LRIG1 SERINC1 EIF2AK2 ERCC3 FNBP4 DEDD2 ZNF529 MTMR3 F12 SLC2A4RG RPL18 SLK SPATA20 VNN1 PSTPIP2 HPSE PASK LRP3 ANPEP CD6 GLA CD8B LAX1 BCS1L GLS HIBADH TNIP1 CYB5R1 ZNF234 ALKBH2 KBTBD7 PFDN1 ZNF514 IGF2R RAB31 ADGRE3 MATK ATP6V1B2 CLEC2D CD5 CLEC4E MARCKS NIP7 WAC CD3D KYNU SLC7A6 KLF12 SNAP29 ECHDC3 SAP30 DUSP6 TMEM97 NDUFB11 CD2 ITPA CD52 SORL1 AOAH KIDINS220 XRN1 ZNF337 DUS3L HSPA1A PDLIM7 STXBP5 NDUFA12 SRP14 MLKL NDUFV1 NAT9 CDC42EP3 SMARCD3 ADRA1D CSF2RA TLN1 HHEX PCBD2 SH3PXD2A FLII SNRPN DOCK8 ETV6 SLITRK4 CSF3R MANSC1 CFAP68 RPS4X FAM241B UBE2G2 LZTR1 CCNK BTBD10 ETV3 RNF130 ETF1 GNS CA2 RUNDC1 CNOT9 ECHDC2 IRAG2 WSB1 NMI MTF1 ZNFX1 MRRF POMGNT1 SH3GLB1 CD14 ADAM8 LAMP2 AHCTF1 HAL YWHAH PLAUR ABCA1 SPOCK2 MTX3 RPAIN CRYGS E2F3 C3orf62 IQCB1 MYH9 TOR1AIP1 HAX1 OXCT1 ARSA IL7R IL6R RP9 ASTE1 KIF1B B3GNT5 TREM1 BST1 LEPROT RNGTT DSC2 BAZ2B RRS1 PELI1 JAK2 PRCP PDZD8 CUL4B SPOUT1 CYSLTR1 SLC25A42 CCND2 ARHGAP19 IL18BP LILRB2 PTAFR RRAGC C5AR1 MAP3K2 SCAMP3 LSM2 TSEN34 PLSCR1 ARFIP1 ROCK1 CD55 ALOX5 OSTM1 DNTTIP1 PANK2 ITPK1 ANKRD22 TNFRSF10C EIF4G3 NGRN TOMM22 PTCD2 MOSPD2 TPP1 SLC36A4 CD163 MRPS33 GRN SNN TRAFD1 HECW2 ZC3HAV1 DOCK11 IL18RAP TUBB GK UBE4B APEX1 SNRPC BCL7B GNB1 C1RL SLFN13 IFNAR1 NAB1 TLR8 PTPRCAP NETO2 MSN C3AR1

Column: 12672_2025_3782_MOESM7_ESM.xlsx-Sheet1-BAZ2B
Genes (52): MTMR6 PIP4P2 FCHO2 H4C5 PJA2 JAK2 ALCAM CD58 RB1CC1 ANXA3 RMI1 PPP2R3C FCGR3B CYB5R4 HK2 RAB8B HHEX CCPG1 KBTBD7 CHSY1 PKN2 S100A12 PHIP GPR160 APOBEC3A PYGL SCYL2 MTPN MAN1A1 YY1 MEGF9 TMED7 HDAC4 DPYD IFRD1 PTGS2 RGS18 ACSL1 SNX10 HMGB2 HPSE WSB1 F2RL1 HEBP2 KLHL2 MOSPD2 B3GNT5 CYP1B1 ZFP36L1 SLC36A4 SLK SAP30
